Source: Rummagene, which extracts columns of genes from supplementary tables. Genes are given as human symbols even where the study used another organism, and not in the table's order.

Genes (1437): A1CF A4GALT ABAT ABCA13 ABCA4 ABCA6 ABCB10 ABCC1 ABCC3 ABCD3 ABHD15 ABLIM2 ABLIM3 ABTB1 ACACB ACAD10 ACE ACOT11 ACOT7 ACSL1 ACSS2 ACTA1 ACTL10 ACVR2B ACVRL1 ADAM33 ADAMTS17 ADAMTS7 ADAMTSL3 ADAMTSL4 ADAMTSL5 ADARB1 ADCY10 ADCY3 ADCY5 ADGRL1 ADH5 ADI1 ADPRHL1 ADRA1B AFAP1L1 AGFG2 AGTRAP AHCYL2 AIF1L AIM2 AK9 AKAP13 AKAP3 ALDH1L1 ALDH3A1 ALDH3A2 ALDH3B1 ALDH8A1 ALOX15B ALPL ALS2CL AMOTL2 AMPD3 ANAPC5 ANGPT2 ANGPTL4 ANKEF1 ANKLE2 ANKMY1 ANKRD30BL ANKRD35 ANKRD44 ANKRD46 ANKS1B ANO2 ANO3 ANO4 ANXA8L1 AOX1 APBA2 APBB2 APC2 APCDD1 APOE APOL4 AQP1 AQP6 AREL1 ARHGAP25 ARHGAP26 ARHGAP29 ARHGEF10 ARHGEF11 ARHGEF19 ARHGEF26 ARHGEF37 ARHGEF39 ARHGEF7 ARMC12 ARMC2 ARNT ARRB1 ARRB2 ARRDC1 ARRDC2 ART3 ARTN ASPN ATAD2B ATAD5 ATF6B ATG16L1 ATL3 ATM ATOH8 ATP10A ATP1A1 ATP1A2 ATP1A3 ATP2A1 ATP2B2 ATP6V0A2 ATP6V1B1 ATP8B4 ATP9A ATRNL1 ATXN1L B3GALT4 B3GNT4 B3GNT5 BAHCC1 BAIAP2L2 BAP1 BATF3 BCR BDH1 BEST2 BFSP1 BHMT BIRC3 BKGD BLM BMP1 BMP6 BMP8A BMPR1B BPI BRCA2 BRMS1L BRSK2 BTBD6 BTBD8 BTG2 C10orf95 C11orf16 C1QTNF1 C1QTNF7 C1orf167 C2CD2 C3 C5AR2 C6orf132 C8G C8orf34 C9orf43 CAB39 CABIN1 CACHD1 CACNA1G CACNA1H CACNA2D3 CACNB2 CACNB4 CALCOCO2 CALD1 CALML4 CAMK1G CAMK2B CAMK2N1 CAMKK2 CAMTA1 CARMIL1 CARMIL2 CARNS1 CASP7 CASS4 CATSPERE CATSPERG CAV1 CBX2 CBX7 CBX8 CCDC102A CCDC136 CCDC146 CCDC150 CCDC157 CCDC190 CCDC3 CCDC68 CCDC69 CCDC78 CCDC9B CCN6 CCND3 CCNE1 CCR6 CCSAP CD109 CD14 CD4 CD40 CD58 CD72 CD82 CD9 CDC14B CDC42EP4 CDC45 CDC7 CDH17 CDH23 CDH4 CDK18 CDK5RAP2 CDKN1C CDKN3 CDO1 CEACAM1 CEBPA CELF5 CENPM CENPP CENPU CEP350 CEP78 CFAP251 CFAP73 CFD CHCHD10 CHCHD7 CHD7 CHL1 CHN2 CHRD CHST2 CHST6 CHTF18 CIDEC CILP CIMAP1D CIMIP2B CKB CLASP1 CLCNKA CLDN7 CLDND2 CLIC3 CLIC6 CLIP4 CLMB CLMN CLSPN CLTB CLTCL1 CMSS1 CMTM8 CNKSR3 CNNM1 CNNM3 CNOT10 CNOT11 CNRIP1 COL12A1 COL16A1 COL18A1 COL22A1 COL4A3 COL4A4 COL5A3 COL6A3 COL7A1 COL8A1 COL9A2 COLGALT2 COMMD1 COMP COQ8A CORIN COX11 CPAMD8 CPAP CPED1 CPLANE1 CPM CPNE4 CPNE5 CPNE7 CPS1 CRACR2B CRIP2 CRLF1 CRTAC1 CRYAB CSNK1E CSPG4 CSPG5 CST3 CTDSP1 CTDSPL CTPS1 CTSD CTSH CUEDC1 CUL3 CUL4A CX3CL1 CXCL16 CYB5R2 CYB5R3 CYP1A1 CYP2U1 CYP2W1 CYP46A1 CYP4X1 CYS1 DAB2IP DAPK2 DBNDD2 DBNL DCDC1 DCN DCST2 DCTN1 DCUN1D4 DDAH1 DDHD1 DDIAS DDIT4 DDR1 DEFB124 DENND2B DENND3 DERA DERL3 DGAT2 DHRS7B DIO1 DIP2B DIS3L DLG2 DLK2 DLL1 DLL4 DLX4 DLX6 DMPK DMTN DNAH10 DNAJA4 DNAJC13 DNAJC21 DNAJC6 DOCK9 DOK4 DOK7 DPEP2 DPF1 DPT DSEL DSP DSTN DTL DTNB DTX4 DUSP22 DUSP23 DUSP26 DUSP4 DYRK4 EBF2 ECHDC1 ECHDC3 ECPAS ECRG4 EDNRA EFEMP1 EFHD1 EFNA1 EFNB3 EFR3A EHMT1 EIF2AK4 EIF2B5 EIF4E2 EIF4E3 ELK3 ELMOD3 ELN EMILIN2 EML3 EML6 EMP2 ENDOD1 ENDOG ENPP5 ENTREP2 EOGT EPB41L1 EPB41L4A EPB41L4B EPHX1 EPPK1 EPS8L1 ERBB2 ERGIC1 ERMP1 ESRP2 ETFBKMT ETNK2 ETS2 ETV4 EVA1C EXOC6 EYA4 F12 FAAP20 FAM107A FAM167A FAM174B FAM177A1 FAM194C FAM222A FAM43A FAM43B FAM53A FAM81A FANCD2OS FANCE FANCG FARP2 FAT1 FBLN1 FBLN2 FBN2 FBXL18 FBXL3 FBXO2 FCHO1 FEZ2 FGD4 FGF12 FGF17 FGF18 FGFR3 FGFRL1 FGR FIGN FIGNL2 FKBP5 FLOT1 FLVCR2 FMOD FN1 FNBP1L FOS FOXF2 FOXO1 FOXO3 FRAT1 FRAT2 FRMD4B FRY FSTL3 FTCD FUOM FYN FZD5 FZD9 GABRB3 GAD1 GADD45B GALK1 GALNT15 GALNT17 GAPVD1 GAS1 GAS2L1 GAS6 GCHFR GCK GCNT3 GCSAM GDF7 GEN1 GFRA3 GGT5 GGTA1 GHR GHRL GINS2 GINS4 GJA4 GJB3 GK5 GLB1L2 GLDN GLI3 GLIS1 GLS2 GLTPD2 GLUL GMFG GNAL GNAO1 GNGT1 GORASP1 GP1BB GPR153 GPR160 GPR180 GPX2 GPX3 GRAMD2A GREB1L GRID1 GRIK1 GRIK2 GRIN3B GRK5 GRK6 GRTP1 GSDMC GSN GSR GSTM3 GSTM5 GSTT1 GTF2A1L GUCY1B1 HAGH HAGHL HAUS6 HCK HCLS1 HDAC11 HDAC4 HDAC7 HECW1 HES4 HES6 HHEX HHIP HID1 HIP1 HIP1R HIPK2 HIPK4 HLF HMBOX1 HNF4G HOPX HOXC13 HPGD HPS5 HPSE HPX HR HRC HRCT1 HSD11B1 HSPB1 HSPB2 HTRA1 ICA1 ICMT ICOSLG ID1 IGF1R IGF2 IGF2BP2 IGFBP2 IGSF10 IGSF11 IGSF22 IGSF3 IGSF9 IKZF2 IL16 IL17D IL17RA IL17RE IL1R1 IL21R IL6R IMPA2 IMPDH1 INPP5F INSC INTS15 IPCEF1 IQGAP2 IRAG1 IRAK1BP1 IRAK3 IRS2 IRX2 ISG20 ISM1 ITGA10 ITGA2B ITGA5 ITGA9 ITGB2 ITGB4 ITGB5 ITIH3 ITPK1 ITPKA ITPKC ITPR1 ITPRIPL1 ITPRIPL2 ITSN1 IVD JADE2 JMY JPH3 JRK JUNB KANK2 KANK3 KAT8 KAZALD1 KAZN KCNB1 KCNC3 KCNE3 KCNG2 KCNH3 KCNIP3 KCNJ12 KCNJ15 KCNK1 KCNK6 KCNQ1 KCTD12 KCTD3 KDELR2 KDM1B KDR KHK KIAA1614 KIF11 KIF13B KIF15 KIF17 KIF1B KIFC2 KISS1 KIZ KL KLF15 KLF17 KLHL25 KLHL29 KLHL3 KLHL6 KLRD1 KREMEN2 KRT14 KRT4 KSR1 KYAT1 KYNU L3MBTL1 LAMA5 LAMB2 LARP4 LAT2 LBX2 LCP1 LDLRAD3 LDLRAP1 LENG9 LEP LEPR LGALSL LGMN LHCGR LIMCH1 LINGO1 LPAR6 LRMDA LRP8 LRRC20 LRRC45 LRRC75A LRRK1 LRRK2 LTB4R LTBP4 LTF LVRN LYL1 MAFK MAGI2 MAGI3 MAN1C1 MAN2B1 MANEAL MAP2K2 MAP3K2 MAP3K3 MAP3K5 MAP3K6 MAP4K3 MAP6D1 MAPK11 MAPK8IP2 MAPT MASTL MATN3 MCM10 MCM2 MCM5 MCM6 MCM7 MCPH1 MCTP1 MCTP2 MDM4 MEFV MEGF10 MEI1 MEIS3 MESP1 METRN METTL25B METTL5 MFAP3L MFAP4 MFSD2A MGAT1 MGAT4A MGLL MGP MGST2 MIA MICALL2 MINAR1 MIP MITF MKKS MLIP MLLT1 MLXIPL MMP19 MMP8 MPHOSPH9 MPP7 MPV17L MRAP MROH6 MRTFB MSH2 MT1M MTHFD1 MTRR MTURN MUC3A MVB12B MXD4 MXI1 MYBL2 MYH11 MYO15B MYO16 MYO1C MYO1D MYOM3 MYOT MYPN MYRF MYRIP NAA15 NAA16 NACC2 NADK NALCN NANOS1 NAT1 NAV2 NBEAL1 NBL1 NCAM1 NCAPD3 NCAPG2 NCK2 NCKAP1 NCOA1 NDUFB5 NDUFC2 NEBL NECAB1 NECAB2 NECAB3 NECTIN3 NEIL1 NEMP2 NFATC2 NFATC2IP NFE2L2 NFIA NFIB NGEF NHERF2 NHLH1 NHSL1 NID1 NID2 NINJ2 NIPA1 NIPAL2 NKAIN1 NKAIN2 NKD1 NKD2 NKX6-1 NLK NMNAT3 NMU NOA1 NOG NOL4L NPAS1 NPAS2 NPR2 NPTX1 NPTXR NPW NR1H3 NR1I3 NR2F1 NR4A1 NRARP NRCAM NRDC NRL NSG1 NSL1 NSMF NT5C2 NTRK2 NUCB2 NUDT8 NUP205 NYAP1 OBSCN OBSL1 OLFM1 OLFML2A OMD OPRL1 OR2W3 ORC3 OSBPL10 OSBPL5 OSGIN1 OSGIN2 OSR2 OTOA OTULINL OVCH2 P2RX5 PABPC4 PALD1 PALLD PALM PAQR4 PAQR5 PARP4 PARVG PATJ PAX6 PAX9 PBX4 PC PCBP3 PCDH7 PCDHA9 PCNT PCSK5 PCSK6 PCSK7 PDE1A PDE4A PDE4D PDE4DIP PDE8B PDE9A PDGFRL PDS5A PDZD2 PDZD7 PDZK1 PEAK3 PEBP4 PEX1 PGAM2 PGGHG PHACTR2 PHC2 PHF19 PHF20 PHF7 PHLDB1 PHYHIP PIGZ PIK3C2B PIK3CD PIK3R1 PIP4K2A PISD PITPNM1 PITPNM3 PITRM1 PKDCC PKDREJ PLA2R1 PLAG1 PLBD1 PLCB1 PLCB2 PLCE1 PLD2 PLEC PLEKHA6 PLEKHA7 PLEKHG1 PLEKHG3 PLPPR3 PLXNA2 PLXNB1 PLXND1 PMEPA1 PNKD PNPLA2 PODN POLE POLG POLQ POLR3E POPDC1 POU3F3 PPARA PPARG PPARGC1B PPFIA3 PPIP5K2 PPL PPM1L PPM1N PPP1R14A PPP1R21 PPP1R27 PPP2R2C PPP2R5A PPP4R4 PPP6R3 PPT2 PRDM11 PRG4 PRICKLE2 PRKAA1 PRKAG2 PRKAR2B PRKCG PRKCH PRKD3 PRKG2 PRLR PROC PROX2 PRR15 PRR22 PRR5L PRRT1 PRRT4 PRRX2 PRSS36 PRSS50 PSCA PSD4 PSMB2 PTCH1 PTDSS2 PTGDR PTGER2 PTGER4 PTGS1 PTH1R PTK2 PTK2B PTK6 PTPDC1 PTPRJ PTPRM PTPRN2 PTPRO PTPRU PTX4 PXDC1 PYGB R3HDM1 RAB11FIP1 RAB11FIP3 RAB15 RAB17 RAB37 RAB3D RAB5IF RAC3 RAD54L RADIL RALGPS1 RAMP1 RANBP17 RANBP3L RANGAP1 RAP1GAP RAPGEF1 RASD1 RASGRF1 RASGRP2 RASGRP3 RASIP1 RASL10B RASL11B RASL12 RASSF1 RAVER2 RBM46 RBPMS2 REEP3 RELL1 RERG REV3L RFC2 RGL3 RGMA RGS11 RGS12 RGS14 RGS19 RGS22 RHBDL2 RHBDL3 RHOBTB2 RIMS4 RIPK1 RIPOR2 RIPOR3 RMDN2 RNASEL RNF10 RNF13 RNF144A RNF151 RNF157 RNF180 RNF39 RNPEPL1 ROCK2 ROM1 ROR2 RPS6KL1 RSF1 RSPO1 RTN1 RTN4RL2 RTP3 RXFP1 S100A4 S1PR3 SACM1L SAMD10 SAMD5 SAMHD1 SBK1 SCARA5 SCD5 SCLY SCNN1A SCRN1 SCT SCUBE2 SDK1 SEC14L5 SEL1L2 SEMA6C SERPINF1 SESN3 SETD7 SEZ6L SFRP1 SFTPB SFXN1 SGCA SGCG SH2B1 SH2D3C SH3BP4 SH3RF3 SH3TC2 SHANK2 SHANK3 SHC3 SHISAL2A SHROOM1 SHROOM3 SIGLEC10 SIK1 SIPA1 SIRAL2 SIX1 SIX2 SIX4 SKIC3 SKOR1 SLA SLC10A4 SLC10A7 SLC16A12 SLC16A14 SLC17A7 SLC17A9 SLC22A13 SLC25A13 SLC25A22 SLC25A29 SLC25A37 SLC25A45 SLC26A6 SLC27A6 SLC29A2 SLC2A10 SLC2A8 SLC2A9 SLC33A2 SLC35A5 SLC37A1 SLC38A2 SLC38A4 SLC39A4 SLC43A1 SLC44A1 SLC44A3 SLC44A4 SLC45A1 SLC49A3 SLC4A11 SLC4A5 SLC51A SLC5A6 SLC68A1 SLC6A17 SLC8B1 SLC9A2 SLCO2A1 SLCO4A1 SLMAP SLX9 SMAD9 SMARCD2 SMCHD1 SMG5 SMIM11 SMIM43 SMPDL3A SMYD2 SNED1 SNX24 SOCS1 SORBS3 SORT1 SOX13 SOX5 SP140 SP7 SPAG17 SPATA9 SPATS2 SPIDR SPINT2 SPIRE2 SPMIP4 SPON1 SPRY1 SPRY4 SPTB SQOR SRCIN1 SREBF2 SRRM3 SRRT SSB SSR3 SSTR2 SSUH2 ST6GAL1 STAB1 STAB2 STARD9 STAT5A STK39 STMN2 STPG3 STX18 SULF1 SULT1C2 SUSD5 SUSD6 SYN2 SYNE1 SYNE2 SYNGR2 SYNM SYPL2 SYT12 SYT15 SYT8 TACC1 TACC2 TACSTD2 TAS2R10 TBC1D1 TBC1D10C TBC1D14 TBC1D16 TBC1D4 TBC1D8 TBX15 TBX2 TBX4 TBXAS1 TCAIM TCF19 TCFL5 TCIRG1 TDO2 TDRD6 TDRD9 TEAD1 TEDC2 TENT5B TEP1 TET3 TEX14 TEX2 TFCP2L1 TFEB TFR2 TG TGM1 THADA THEM6 THRB THSD7B TIGD3 TIMELESS TIMP4 TINAGL1 TJP2 TLCD1 TLCD2 TLDC2 TLE1 TLE2 TM4SF18 TM6SF1 TM6SF2 TMBIM1 TMC4 TMCO6 TMEM100 TMEM102 TMEM108 TMEM121 TMEM139 TMEM150C TMEM178A TMEM184A TMEM200B TMEM204 TMEM266 TMEM51 TMEM59L TMEM64 TMOD1 TMPRSS9 TMT1A TMTC1 TNIP1 TNK1 TNRC6C TNS2 TNS3 TOB1 TOGARAM2 TONSL TOR4A TP53I11 TP53TG5 TPD52 TPRA1 TPRG1 TRABD2A TRAF1 TRAF2 TRAF3IP3 TRAPPC12 TRAPPC8 TRAPPC9 TRIM36 TRIM44 TRIM7 TRNP1 TRPC6 TRPM3 TRPV4 TSPAN1 TSPAN15 TSPAN18 TSPAN8 TSPEAR TSPO TSPOAP1 TTC12 TTC39C TTL TTLL11 TTLL12 TTLL9 TUT4 TUT7 TWIST2 TXLNB TXNDC11 TXNIP TYMP TYRO3 UBE2Q1 UHRF1 UIMC1 ULBP1 UNC13A UNC13B UNC13D UNCX UNKL UPF1 UQCRC1 USP2 USP20 USP47 USP50 USP6NL UTP25 VAMP4 VIT VSIG2 VSTM2L VWA5B2 WASF1 WASF3 WASHC4 WBP1L WBP2NL WDFY3 WDR81 WDR91 WFDC1 WHAMM WHRN WNT11 WNT2B WSCD1 WTIP WWC1 XBP1 XIRP1 YPEL2 YPEL3 ZAP70 ZBTB20 ZBTB32 ZBTB42 ZBTB46 ZBTB47 ZC3H12D ZCCHC24 ZCWPW1 ZDHHC14 ZDHHC23 ZEB1 ZFAND4 ZFP36L2 ZFTA ZG16B ZGRF1 ZHX3 ZIC4 ZMYND15 ZNF106 ZNF254 ZNF273 ZNF318 ZNF345 ZNF385B ZNF385D ZNF396 ZNF423 ZNF429 ZNF438 ZNF462 ZNF496 ZNF518B ZNF546 ZNF560 ZNF641 ZNF652 ZNF672 ZNF724 ZNF738 ZNF750 ZNF778 ZNF860 ZNHIT6 ZNRF3 ZYG11A
Column: elife-40364-supp2.xlsx-K4me3Gain-ExpressionGain-K27meL-Unnamed_7
Caption: in H3K4me3 and increased gene expression at several genomic loci (Figure 1—figure supplement 1D–H, **Supplementary file 2**)  K4me3Gain-ExpressionGain-K27meLoss

Genes (13): AHCY ALPL APOB CALD1 COL11A1 COL7A1 FZD5 FZD8 LEP OMD SAMHD1 WNT5A WNT8B
Column: elife-40364-fig3-data1.xlsx-PLsi2d_PLsi2dvsCtsi2d-Symbol; elife-40364-fig3-data1.xlsx-PLsi2d_PLsi2dvsCtsi2d-Unnamed_37
Caption: Mean normalised expression of selected transcripts from RNA seq analyses

Genes (12): AHCY APOB CALD1 COL11A1 COL7A1 FZD5 FZD8 LEP OMD SAMHD1 WNT5A WNT8B
Column: elife-40364-fig3-data1.xlsx-PLsi2d_PLsi2dvsCtsi2d-Unnamed_45
Caption: Mean normalised expression of selected transcripts from RNA seq analyses

Genes (8): ALPL APOB COL11A1 COL7A1 FZD5 LEP OMD SAMHD1
Column: elife-40364-fig3-data1.xlsx-Ctrlsi_Undiff-Symbol
Caption: Mean normalised expression of selected transcripts from RNA seq analyses

Genes (1060): A2M AARD AARSD1 ABCA13 ABCA7 ABCA8 ABCC3 ABCD2 ABCG4 ABHD6 ABLIM2 ACADL ACBD7 ACKR3 ACOT11 ACOX2 ACSS1 ACTC1 ACVR2A ADAM12 ADAM32 ADAM33 ADAMTS6 ADAMTS9 ADAMTSL4 ADARB1 ADCK5 ADCY4 ADGRG1 ADGRG2 ADGRG6 ADGRL1 ADH1A ADH1B ADH4 ADH6 ADM2 ADRA2C AFAP1L1 AFF2 AFF3 AGMO AGTRAP AIF1L AK5 AKAP12 AKAP19 AKR1C1 AKR1C2 ALOX15B ALS2CL AMIGO2 AMY2B ANAPC1 ANGPTL5 ANKRD30BL ANKRD33B ANKRD46 ANKRD53 ANO4 ANXA8L1 AOC2 AP1S3 APBA1 APC APCDD1 APH1B APLN APOB APOL3 APOL6 AQP1 AQP3 ARAP3 ARHGAP25 ARHGAP4 ARHGAP42 ARHGEF19 ARHGEF37 ARHGEF4 ARL5B ARRDC2 ARSJ ART3 ARVCF ASB5 ASIC1 ASNS ASS1 ATF6B ATP13A3 ATP2A3 ATXN3 AVL9 B3GALNT2 B3GALT2 B3GNT8 B4GALT6 BAALC BAIAP2L2 BAIAP3 BCL2L15 BCL7A BDKRB1 BDKRB2 BEST1 BET1 BEX1 BHMT BHMT2 BMPER BOLA2 BRD10 BRSK2 BST2 BTC BTN3A2 C10orf105 C11orf65 C11orf87 C11orf96 C14orf39 C1QL1 C1QTNF7 C2orf72 C2orf81 C4orf36 C5AR1 C5AR2 C5orf34 C5orf46 C8orf34 CA12 CA5B CACNB2 CADPS2 CAMK2N1 CAPS CARD10 CARD16 CARD6 CARNMT1 CASP1 CATSPERG CCDC146 CCDC3 CCDC39 CCDC69 CCDC74A CCDC88B CCL20 CCL5 CCNO CCPG1 CCZ1B CD109 CD14 CD200 CD274 CDC14A CDC6 CDCP1 CDH2 CDH23 CDH3 CDHR4 CDK14 CDK6 CDKL1 CDKN1C CDKN2B CEBPD CEMIP CEND1 CEP126 CEP170 CFAP263 CFAP69 CFAP70 CFAP91 CFD CFLAR CHAC1 CHADL CHRAC1 CHRDL1 CHRM2 CHRNA1 CIDEC CILP CLDN11 CLEC1A CLIC2 CLIC3 CLIC6 CLMB CLMN CLP1 CLSTN2 CMPK1 CNIH3 CNKSR3 CNTN3 COCH COL10A1 COL25A1 COL6A6 COL7A1 COMP CORIN COX11 CPA4 CPAMD8 CPLX1 CPNE7 CREB5 CREM CRIM1 CROCC CSF1 CSF2RB CSMD2 CSNK2A2 CSPP1 CSRNP3 CTH CUZD1 CXCL1 CXCL12 CXCL16 CYFIP2 CYP19A1 CYP27A1 CYP39A1 CYP4B1 CYP4X1 CYREN DACT3 DCBLD1 DCDC1 DCLK1 DCLK2 DDAH1 DDHD1 DDIT4L DDR1 DDX60L DEFB124 DENND1C DEPP1 DES DEUP1 DGKI DHFR2 DHRS11 DISP2 DLAT DLEC1 DLG2 DLK2 DLX3 DMC1 DMGDH DMTN DNAAF9 DOCK2 DOCK4 DOK5 DOK7 DPF3 DPP4 DPYSL3 DRP2 DSTYK DTX4 DUOX1 DUSP2 DUSP28 DUSP4 DUSP8 DYNLT4 DYNLT5 E2F7 EDN1 EEF2K EFHB EFHD1 EFNA1 EFR3A EGR2 EHMT1 EIF4E3 EIF4EBP3 ELANE ELMOD2 EMCN EMP1 ENO3 ENOX1 ENTPD3 ENTREP1 EPB41L4A EPB41L4B EPCAM EPGN EPHB6 EPM2A ERLIN2 ESPNL ETNK2 EVA1A EVA1C EVI2A EXTL1 FAABTP FAIM FAM107A FAM131A FAM13A FAM13C FAM149A FAM151A FAM161B FAM178B FAM20A FAM20C FAM217B FAM241B FAM78B FAXDC2 FBXO32 FCMR FCRLA FER1L5 FER1L6 FES FGF18 FGF7 FGFR3 FGL2 FHDC1 FILIP1L FKBP14 FKBP5 FLT1 FMN1 FMO2 FMO3 FOS FOXD2 FOXO1 FOXO6 FOXP1 FOXP2 FRAT1 FREM3 FRMD3 FRMD4A FRMD4B FRY FRZB FSCN2 FSD1 FUOM FZD4 FZD5 G0S2 GABRE GALNT15 GALNT16 GARIN5A GBA1 GCA GCNT4 GDF15 GDF6 GDF7 GDPD5 GEM GGT5 GHR GINS4 GLCCI1 GLDN GLIPR2 GLRA1 GLUL GLYCTK GMDS GMNC GNAL GNPNAT1 GOLGA4 GP1BB GPC4 GPCPD1 GPER1 GPM6B GPR137C GPR3 GPR68 GPRC5B GRAMD1B GRHL1 GRIN2D GRIN3A GRK3 GSTK1 GUCY1A2 GXYLT1 HACD4 HACE1 HAS2 HBEGF HELQ HES6 HEYL HGF HHIP HID1 HIF3A HIGD1A HIVEP1 HMCN1 HMGN1 HNF4G HPSE HR HS3ST1 HSD17B14 HSPA2 HSPB7 HTR1B HTR2A HTT ICAM1 IER3 IFI44 IFITM2 IFNE IGF1 IGFBP1 IGFBP2 IGFBP5 IGSF10 IKBKG IL12RB2 IL15RA IL16 IL18 IL1RAP IL32 IL6 IL7 IMMP1L IMPA2 INHA INHBA INSR INSYN2B IRAG1 IRAK3 IRX6 ITGA4 ITGA6 ITGA8 ITGA9 ITGB1BP2 ITGB4 ITIH3 ITPR1 IZUMO4 JAM2 JPH2 KANK3 KAT2B KAZALD1 KAZN KCNA4 KCNB1 KCND2 KCNG1 KCNIP3 KCNJ12 KCNJ15 KCNJ2 KCNK15 KCNN4 KCNS2 KCNT2 KDR KHK KIAA1586 KIAA1755 KIF17 KIF24 KIF26B KIF4A KIF9 KIT KLF12 KLF15 KLF5 KLF8 KLHDC9 KLHL13 KNSTRN KPNA4 KRT17 KRT5 KRTAP1-1 LARP6 LCLAT1 LDHD LDLRAD3 LEAP2 LEP LEPR LETM2 LFNG LGALS9 LGR4 LGR5 LIF LINGO1 LMO3 LOC441239 LOXL4 LPXN LRRC15 LRRC17 LRRC3 LRRC75B LRRC8B LRRIQ1 LTF LYPD1 LYRM7 MACROH2A2 MAFB MAGI2 MAMDC2 MANEAL MAOA MAOB MAP2K6 MAP3K8 MAP6 MARVELD2 MATN2 MATN3 MCM6 MDH1B MDK MED14 MED19 MEI1 MEIS2 MEIS3 MEST METRN MGAM MICAL2 MIPOL1 MKX MLLT6 MMGT1 MMP1 MMP15 MMP19 MMP28 MMRN2 MORN3 MOV10 MPP2 MSLN MST1 MTBP MTERF4 MTF2 MTSS1 MTURN MTX3 MX1 MX2 MYC MYCBP2 MYCT1 MYH3 MYL12B MYO15A MYOCD MYOM1 MYOT MYOZ2 NAA15 NATD1 NAV1 NBEAL1 NCALD NCAM1 NECAB2 NEK10 NEK7 NF2 NFATC2 NGEF NGF NHLRC2 NHSL2 NHSL3 NINL NKD1 NLRP1 NME5 NMNAT2 NNMT NOSTRIN NOX4 NPR1 NPTX1 NPTXR NPY2R NQO1 NR2C2 NRCAM NREP NRG1 NT5M NTAN1 NTM NTN1 NTNG1 OAS1 OAS2 OBSCN OLFM2 OLFML2A OPCML OSBPL10 OSBPL6 OSCAR OSCP1 OSTM1 OTOGL OTULINL P2RX7 P2RY2 P2RY6 P4HA2 PACSIN3 PADI1 PADI2 PAG1 PAK3 PAMR1 PANK4 PARD3B PATJ PATZ1 PCDH12 PCDH19 PCED1B PCNX2 PCSK6 PDCD1LG2 PDE11A PDE1A PDE4D PDGFRL PDHX PDK4 PDPN PDZD7 PDZRN4 PER2 PFKFB2 PFN4 PGAP1 PHGDH PHTF2 PIGZ PIK3C2B PIK3R3 PITPNC1 PITPNM3 PKDCC PKIA PLA2G12A PLA2G6 PLAC8 PLB1 PLCB1 PLCB2 PLCD4 PLCH2 PLEKHA3 PLEKHA6 PLEKHA7 PLEKHA8 PLEKHB1 PLEKHG3 PLEKHH1 PLEKHN1 PLPP4 PLPPR4 PLXNA4 PMAIP1 PNMA2 PNMA8B PNPLA7 POLB POLD3 POLR3G POSTN POU2F2 PPARG PPARGC1A PPFIA2 PPFIBP2 PPIP5K2 PPL PPM1L PPP1R14A PPP1R3C PPP1R9A PRCD PRDM5 PRELID2 PRELP PRIM2 PRKAG2 PRKAR2B PRKG1 PRNP PRODH PRPF18 PRRG2 PRRG4 PRRT1 PRRT4 PSAT1 PSD4 PSG9 PTCH1 PTH1R PTHLH PTK2 PTK2B PTP4A3 PTPRH PTPRO PTPRQ PTPRZ1 PUDP QTMAN RAB33A RAB3D RABL6 RAC3 RAD54B RAD9B RAET1E RAI2 RALGPS1 RANBP3L RAP2A RAP2C RARRES1 RASAL2 RASGEF1B RASGRP2 RASL11A RASSF9 RBKS RCAN2 RECQL4 REEP1 REL RELL1 RELT REM1 REM2 REPS2 RETREG1 RFLNA RFX2 RGCC RGMA RGMB RGPD1 RGS11 RGS19 RGS2 RGS3 RGS4 RGS7 RHOU RIMS4 RIPOR2 RIPOR3 RND1 RNF125 RNF128 RNF144A RNF207 RNF32 ROBO1 ROR2 RPL29 RRAD RRS1 RSPO1 RSRC1 RTN1 RTN4R RUNX1T1 SAA1 SAA2 SAMD13 SAMD5 SAMHD1 SARDH SBSPON SCD5 SCG2 SCG5 SCIN SCLY SCML2 SCN7A SCNN1A SDC3 SDHD SEC16B SECTM1 SEMA3A SEMA6A SERINC5 SERP1 SERP2 SERPINA1 SERPINA9 SESN3 SFRP1 SFRP5 SFXN3 SGIP1 SGO1 SH2D3A SH2D5 SH3TC2 SHANK1 SHE SHISA9 SHISAL2A SHISAL2B SIGIRR SLAMF9 SLC11A1 SLC12A7 SLC14A2 SLC16A14 SLC16A8 SLC16A9 SLC17A5 SLC17A7 SLC25A27 SLC25A30 SLC25A34 SLC26A2 SLC26A6 SLC28A3 SLC2A13 SLC2A5 SLC2A9 SLC37A1 SLC46A3 SLC47A1 SLC4A3 SLC4A7 SLC5A6 SLC6A6 SLC6A9 SLC7A2 SLC7A5 SLC7A8 SLC8A1 SLC9A6 SLC9A9 SLCO3A1 SLCO4A1 SLIT2 SMOC2 SMPDL3A SNCG SNRNP25 SNX32 SOAT2 SOCS3 SOD3 SORBS1 SORBS2 SORBS3 SORT1 SOX13 SOX30 SPARCL1 SPATA6 SPATS2L SPCS3 SPDL1 SPEF2 SPICE1 SPOCD1 SPON1 SPP1 ST6GAL1 ST6GALNAC2 STAT4 STAT5A STC1 STEAP2 STEAP4 STK33 STMN2 STX1A STYK1 SULT1B1 SULT1E1 SUSD2 SUZ12 SVEP1 SVIL SWT1 SYBU SYN2 SYN3 SYNE2 SYNJ1 SYNPO2 SYT17 SYTL2 TACC1 TAF4B TAPT1 TCAF1 TDRD3 TDRD9 TECTA TENM4 TENT5A TERF1 TFCP2L1 TFDP2 TGFB2 TGM1 THRB THSD7B TIMP2 TIMP4 TLDC2 TLE2 TLE6 TLL2 TLR1 TM4SF20 TMC7 TMEFF1 TMEM121 TMEM150C TMEM154 TMEM161B TMEM170B TMEM182 TMEM217 TMEM67 TMEM92 TMOD1 TMPRSS5 TMT1A TMTC4 TNFAIP3 TNFAIP6 TNFRSF11A TNIK TOB1 TOM1L2 TOR1B TOX2 TP53I11 TRAPPC14 TRHDE TRIM14 TRIM2 TRIM29 TRIM34 TRIM46 TRIM7 TRNP1 TSC22D2 TSPAN13 TSPAN2 TSPAN8 TSPOAP1 TTC32 TTC39A TTC39B TXNRD1 UAP1L1 UBASH3B UBXN2A UCP2 ULK4 UPK2 USP51 UTP18 VAMP4 VIT VMO1 VPS33A VSTM5 VWCE WASF3 WDFY2 WDR91 WFDC1 WNK4 WNT2 WNT2B WWC1 WWOX YARS1 YEATS4 YIPF6 ZBTB16 ZC3H12D ZC3H6 ZCCHC18 ZDHHC14 ZFTA ZHX1 ZIC4 ZMYM6 ZNF214 ZNF233 ZNF239 ZNF257 ZNF273 ZNF442 ZNF528 ZNF540 ZNF573 ZNF610 ZNF620 ZNF667 ZNF778 ZNF843 ZNG1A ZSCAN16
Column: elife-40364-supp8.xlsx-PLZF-kd_2d_Diff_Vs_Ctrl_2d-diff-Symbol
Caption: genes that were normally induced in osteoblast committed progenitor cells (Figure 3D and E, **Supplementary file 8**)  Differentially expressed transcripts/genes from RNA seq-(PLZF-kd 2 days diff-Vs Control Si 2 days diff, OR 2 days differentiation Vs naive)

Genes (753): A4GALT AARD ABAT ABCA13 ABCA6 ABCA8 ABCC3 ABCC4 ABLIM2 ABLIM3 ABTB1 ACAN ACKR1 ACSS1 ACTA2 ACTC1 ADAM10 ADAMTS7 ADAMTS9 ADAP1 ADARB1 ADCY3 ADGRG2 ADGRL1 ADH1A ADH1B ADH5 ADH6 ADHFE1 ADM ADRA1B ADRB2 AFAP1L1 AFF2 AGFG2 AGTR1 ALCAM ALDH5A1 ALDH6A1 ALOX15B ALPL AMN1 AMOTL2 AMPD3 ANGPT1 ANGPTL4 ANGPTL5 ANK1 ANKFN1 ANKRD1 ANKRD30BL ANKRD34A ANKRD6 ANXA2 ANXA8L1 AOC2 AOX1 APBB2 APCDD1 APOB APOD APOL2 APOL3 AR ARHGAP21 ARHGAP23 ARHGAP24 ARHGAP26 ARHGAP29 ARHGEF19 ARHGEF28 ARMC12 ARMC8 ARMCX4 ARRDC2 ART3 ASB5 ATOH8 ATP10A ATP2A1 ATP5MC2 ATP6V0A4 ATXN7L2 AXIN2 B3GALT2 B3GALT4 BAMBI BCL2L1 BCL6 BCO2 BDH1 BFSP1 BMP6 BRIX1 C11orf52 C1QL1 C1QTNF7 C1orf115 C1orf198 C1orf226 C2CD2 C3 C3orf62 C5AR1 C5AR2 C6orf132 C8orf34 CA2 CACNA1C CACNB2 CADM3 CALCOCO2 CAMK2N1 CATSPERG CBR4 CCDC13 CCDC159 CCDC190 CCDC3 CCDC54 CCDC68 CCDC69 CCDC9B CCND3 CCNL1 CCNYL1 CD302 CD82 CDC50B CDH4 CDKN1C CEBPA CEBPD CENATAC CENPV CFD CFH CFLAR CHN2 CHST2 CHST7 CIDEC CILP CILP2 CKB CLEC3B CLIC3 CLIC6 CLP1 CLTCL1 CMTM8 CNKSR3 CNTN3 COL11A1 COL4A4 COL7A1 COL8A1 COLGALT2 COMP CORIN CORO6 CPAMD8 CPM CPNE7 CPPED1 CRACDL CRISPLD2 CRYAB CTNNB1 CXCL8 CYB5A CYP19A1 CYP2U1 CYP39A1 CYP4B1 CYP4X1 CYP7B1 DAAM2 DAPK1 DBNL DCN DDAH1 DDR1 DENND3 DIXDC1 DMD DMPK DMRTA1 DNAJC22 DNAJC6 DPEP1 DSTN DTX4 DUSP1 DUSP23 DUSP4 DUSP5 EBF2 ECE2 EDNRA EEPD1 EFHD1 ELL2 ELN EMILIN3 EMP1 ENAH ENDOD1 ENPP5 EPB42 EPHB6 EPHX1 EPS8 ERFE ERGIC1 ERRFI1 ETNK2 ETV4 EVA1C EYA1 FAIM FAM107A FAM43A FARP2 FBLN1 FBLN5 FBN2 FBXO32 FCMR FEZ2 FGD4 FGF14 FGF7 FGFR3 FGL2 FKBP1B FKBP5 FLVCR2 FMO2 FMO3 FMO5 FNBP1L FOS FOXD2 FOXN3 FOXO1 FOXO4 FOXP2 FPR1 FRMD3 FRMD4B FRY FRZB FSTL3 FZD4 FZD5 GADD45B GALNT15 GAS1 GAS6 GCHFR GCLC GDF7 GGT5 GHR GK5 GLCCI1 GLDN GLIS1 GLRA1 GLUL GMNC GMPR GNAQ GNB4 GPC4 GPHRA GPM6B GPR17 GPX3 GREB1L GRIA1 GSN GTF2IRD2 H2AJ H2BC11 HACD2 HCK HDAC5 HDAC9 HES6 HHIP HIF3A HIP1 HIP1R HIPK2 HIVEP3 HNMT HOPX HOXC13 HPS5 HPSE HR HRCT1 HSBP1L1 HSPA2 HSPB1 HSPB2 HSPB3 HVCN1 ID1 ID3 ID4 IFITM2 IGF1R IGF2 IGF2BP2 IGFBP2 IGSF10 IKZF2 IL12RB2 IL18 IL27RA IL6R IL6ST IL7R IMPA2 INMT INS-IGF2 IRAG1 IRAK3 IRS2 IRX6 ISG20 ISM1 ITGA1 ITGA10 ITGA5 ITGBL1 ITIH3 ITPR1 ITPRIPL1 IVD JAM2 JPH2 KAZN KCNB1 KCNIP3 KCNK6 KCNRG KCNT2 KIAA0040 KIF17 KIFC2 KLF15 KLF5 KLHL23 KLHL29 KLHL3 KLHL9 KMO KNSTRN KRT5 KRT7 LAMA2 LAMA5 LASP1 LDB3 LEP LEPR LGI3 LGR5 LHFPL6 LIMCH1 LMCD1 LMNTD2 LMO3 LMOD1 LPAR6 LPIN3 LRRC1 LRRC4 LRRFIP2 LRRK2 LTB4R LY75 LY75-CD302 MAGI2 MAMDC2 MAOA MAOB MAP2 MAP2K3 MAP3K5 MAP3K8 MAP6 MATN3 MB21D2 MCAM MCCC1 MCTP1 MED12L MEIS3 METTL5 MFGE8 MFSD2B MGLL MGST1 MID2 MINDY2 MMP28 MMP7 MOCS1 MSLN MT1M MT1X MT2A MTARC1 MTSS2 MYBPHL MYC MYH3 MYO16 MYO6 MYOZ2 MYPN MYRIP NACC2 NALCN NATD1 NAV2 NAV3 NBPF3 NCOA3 NEBL NEDD9 NEGR1 NEIL1 NEXN NFIA NFKBIA NFXL1 NFYB NHERF2 NID2 NIPAL2 NKAIN2 NKD2 NOG NPAS1 NPAS2 NPR3 NPTXR NPY2R NR2F1 NR4A1 NRCAM NRK NRP2 NSMF NT5DC3 NUDT11 NUDT4 NUDT7 NXPH3 NYAP1 OBSL1 OCA2 OFD1 OLAH OLFML2A OLFML3 OMD OPN3 OSBPL5 OSR2 OTOGL OVCH2 OVGP1 P2RX5 PALLD PANK1 PARD3B PARM1 PCDH7 PCDH9 PCGF5 PCSK7 PDE1A PDE4DIP PDE8B PDGFD PDGFRL PDK4 PDXK PEAK3 PER1 PEX11A PF4 PGAM2 PGGHG PGM1 PHACTR2 PHC3 PHKA2 PHYHD1 PIGZ PIK3CD PIK3R1 PISD PITPNM1 PITPNM3 PKDCC PLCD1 PLCE1 PLEC PLEKHA6 PLEKHA7 PLEKHG2 PLXNA2 PLXNB1 PM20D2 POFUT3 PPARG PPL PPM1N PPP1R14A PPP1R21 PPP4R4 PRELP PRICKLE4 PRKAG2 PRKAR2B PRKCH PRKD1 PROSER2 PRR15 PRR5L PRRG4 PRRT4 PTCH1 PTGER2 PTGER4 PTH1R PTK2B PTPRO PTX3 QKI RAB11FIP1 RAB11FIP3 RAB3D RAB40A RABGAP1 RAD1 RAI2 RAMP1 RANBP17 RANBP3L RASGRP2 RASL10B RASL11A RAVER2 RBM28 RCAN2 RCBTB2 REM1 REPS2 RERG REV3L RFTN1 RGCC RGL3 RGMA RIMS1 RIMS4 RIPOR2 RIPOR3 RNF115 RNF141 RNF144B ROR2 ROS1 RPS6KA2 RSPO1 RSPO2 RTN1 S1PR3 SAA1 SAA2 SAA2-SAA4 SAA4 SAMD5 SAMHD1 SAT1 SBF2 SBSPON SCD5 SCNN1A SDK1 SELENOP SERPINA12 SESN3 SGCG SH2B1 SH3RF3 SH3TC2 SHANK2 SHE SHISA9 SHISAL2B SIPA1L1 SIX1 SKP2 SLC14A2 SLC16A12 SLC25A27 SLC26A6 SLC2A8 SLC2A9 SLC37A1 SLC38A2 SLC38A4 SLC44A1 SLC45A1 SLC46A3 SLC4A11 SLC7A2 SLC7A6 SLITRK4 SLPI SLX9 SMAD9 SMARCD2 SMOC1 SNX18 SOD3 SORBS1 SORBS2 SORBS3 SORT1 SOX13 SP110 SPARCL1 SPATS2L SPCS3 SPINT2 SPON1 SPRY1 SRRM3 SSB ST6GAL1 STC1 STEAP4 STK25 STMN1 STON1 STON1-GTF2A1L STRADB STXBP5 SULF2 SULT1B1 SULT1E1 SUSD2 SVEP1 SYN2 SYNE2 SYNGR2 SYNPO2 SYT15 TACC1 TAF4B TAGLN TASP1 TBC1D1 TBC1D8 TBX15 TCEAL3 TCEAL4 TCF21 TENT5B TEX2 TG TGFB2 TGFBR3 TGM1 THRB THSD7B TIMP2 TIMP4 TINAGL1 TIPE3 TLDC2 TLE2 TLR4 TM4SF20 TM6SF2 TMEM100 TMEM130 TMEM150C TMEM178A TMEM237 TMEM59L TMOD1 TMT1A TMT1B TMTC1 TNS2 TNS3 TNS4 TOB1 TP53I11 TPD52L1 TRAPPC9 TRIM36 TRNP1 TRPC6 TRPV4 TSC22D3 TSPAN12 TSPAN18 TSPAN8 TTC23L TTLL11 TUT4 TWIST1 UBR3 UCN2 UQCRC1 USP53 VCL VEPH1 VGLL3 VIT VSIR VSNL1 WASF3 WDFY3 WFDC1 WHRN WNK3 WTIP YPEL2 ZBTB16 ZC3H12D ZCCHC18 ZDHHC2 ZDHHC3 ZFP36 ZFP36L2 ZG16B ZHX3 ZNF638 ZNF641
Column: elife-40364-supp8.xlsx-Ctrl-Si_diff_expressed_genes_up-Symbol

Genes (931): ABCA1 ABCD4 ABI3 ABL1 ABLIM1 ACAP2 ACVR1C ADAM12 ADAM19 ADAMTS12 ADAMTS14 ADAMTS15 ADAMTS3 ADAMTS4 ADAMTS5 ADAMTS6 ADAMTSL1 ADD2 ADD3 ADGRG1 ADGRL2 ADGRL4 ADM2 ADORA1 ADRA1D ADRA2A ADSS1 AEBP1 AFF3 AGT AK5 AKAP12 ALDH1A3 ALDOC AMDHD2 AMIGO2 ANK2 ANKRD37 ANKZF1 ANO1 ANO7 ANOS1 ANXA10 AP3M2 APCDD1L APH1A APLN APOBEC3B APOL6 APOLD1 AQP1 ARFGEF3 ARHGAP22 ARHGAP28 ARHGAP42 ARHGEF16 ARHGEF2 ARHGEF40 ARID1B ARL4C ARRDC3 ARRDC4 ARSI ASNS B3GALNT1 B4GALNT3 BAALC BACH1 BACH2 BBC3 BCAT1 BCL3 BDKRB1 BDKRB2 BEND5 BGLAP BHLHE40 BHLHE41 BICDL2 BMF BMP2 BMP3 BMPER BOC BST2 BTN3A1 BTN3A3 BUB1 C12orf56 C1GALT1 C1QTNF3 C1QTNF6 C9 CA12 CA9 CACNA2D1 CACNB4 CADM1 CALB2 CAMK2A CAMKK1 CARD10 CASQ1 CAVIN4 CBLB CBS CCDC15 CCIN CCKAR CCL2 CCN5 CD200 CD274 CD36 CD44 CD55 CD68 CD74 CDC42SE1 CDCA2 CDCP1 CDH15 CDH18 CDH2 CDH6 CDK4 CDKN1B CDKN2B CDON CELF2 CELF6 CELSR1 CENPA CENPF CENPU CEP120 CEP170 CEP250 CFAP20DC CFAP44 CFAP96 CFB CFI CGNL1 CH25H CHAC1 CHI3L1 CHRM2 CHRM3 CHRNA1 CHST1 CIART CIITA CIMAP3 CISH CIT CKS1B CLCA2 CLCN4 CLCN5 CLDN11 CLDN14 CLDN23 CLDN4 CLGN CMKLR1 CMPK2 CNGA3 CNIH3 CNTNAP1 CNTNAP2 COL10A1 COL13A1 COL14A1 COL15A1 COL17A1 COL24A1 COL6A6 COLEC12 COXFA4L2 COXFA4L3 CPA4 CPEB1 CPN2 CRABP2 CREB5 CRISPLD1 CSF1R CSF2RB CSGALNACT1 CSMD2 CTH CTHRC1 CTNNA1 CTSS CXCL12 CYFIP2 CYGB CYTIP CYTL1 DAB2 DACT1 DACT3 DBF4 DBP DCBLD2 DCHS1 DCLK1 DDIT3 DDIT4L DDR2 DDX60 DENND2A DHRS9 DIRAS3 DISP1 DLC1 DLX2 DMKN DNAAF19 DNALI1 DNER DNM1 DOCK10 DOCK2 DOCK4 DOK3 DOK5 DPF3 DPP4 DPYSL3 DRGX DRP2 DTNA DTWD2 DUSP2 DUSP6 DUSP8 DZANK1 E2F7 EBF3 EFNA5 EGF EGR2 EGR3 EIF4EBP1 ELAPOR1 ELFN1 EMB EME1 ENC1 ENO2 ENOX1 ENPP1 ENTPD4 EPGN EPHA5 EPHB2 ERCC6L EREG ERG ERMN ESM1 ESR1 ETV1 EVI2A EVI2B EXTL1 F2RL1 F2RL2 F3 FABP3 FAM107B FAM133A FAM13C FAM167B FAM20C FBXL13 FCRLA FCRLB FERMT1 FGF11 FHOD1 FHOD3 FIBCD1 FMN1 FNDC1 FOLR3 FOXD1 FOXP1 FOXQ1 FRMD5 FRRS1 FSCN2 FST GABRB2 GALNT12 GALNT16 GALNT6 GAP43 GAS7 GASK1B GATA6 GBA1 GBP4 GCKR GDF15 GDF5 GDNF GFPT2 GJA1 GJB2 GLIPR1 GLRB GNG2 GOLM1 GPC6 GPCPD1 GPER1 GPNMB GPR146 GPR183 GPR37 GPR39 GPR68 GPRC5B GPT2 GRAMD4 GREM1 GREM2 GRIN2A GRK3 GRM1 GSDMB GTPBP2 GULP1 HACE1 HAPLN1 HAS2 HBEGF HECW2 HEG1 HELB HELZ2 HERC6 HEY2 HGF HHIPL2 HIVEP1 HJURP HK2 HLA-DMB HLA-DRA HLA-DRB1 HLA-DRB3 HLA-DRB4 HLA-DRB5 HLA-F HMCN1 HMGA1 HMGA2 HMOX1 HOXA3 HOXA4 HPCAL1 HS3ST1 HSPA13 HSPB6 HTR2A HTRA3 HYI HYOU1 IARS1 IBSP IER3 IFI27 IFI30 IFI35 IFI44 IFI44L IFI6 IFIH1 IFIT1 IFIT2 IFIT3 IFNE IGF1 IGFBP1 IGFBP3 IGFBP5 IGSF1 IL11 IL12A IL1B IL26 IL6 IMMP1L INA INHBA INHBE INKA2 INPP4B INSRR INSYN2B IQCJ IRAK2 ISG15 ISLR2 ITGA2 ITGA3 ITGB3 ITGB3BP JAG2 JUN KALRN KANK4 KCNAB1 KCNC4 KCND1 KCND2 KCNG1 KCNN4 KCNQ5 KCTD4 KDM6A KDM7A KIAA1549L KIAA1586 KIAA1755 KIF18B KIF20A KIF20B KIF24 KIF26B KIF2C KIF4A KIF9 KIFC1 KIT KLF11 KLF12 KLHDC7B KRT15 KRT16 KRT17 KRT18 KRT19 KRT31 KRT33B KRT34 KRT81 KRT9 KRTAP1-1 KY LACC1 LAMA3 LAMA4 LAMB1 LAMB3 LAMC2 LAPTM5 LARGE1 LARP6 LBR LDB2 LFNG LGR4 LHX9 LIF LIME1 LIPG LMNB1 LMO2 LMO4 LNP1 LOXL2 LOXL3 LPCAT2 LPXN LRIG1 LRRC15 LRRC17 LRRC32 LRRC49 LRRC4C LRRN1 LRRN4CL LRRTM2 LTC4S LTF LUM LURAP1L LXN LY96 LYPD1 MAD1L1 MAF MAFB MALL MAMLD1 MAMSTR MANBA MAP3K7CL MARCKSL1 MASP1 MATN2 MBP MCHR1 MCM10 MCM2 MDK MEDAG MEST MET MFSD1 MICAL2 MKI67 MLC1 MLLT11 MMP1 MMP14 MMP16 MMP2 MMRN2 MNMIP1 MNS1 MOCOS MOV10 MPP2 MSC MTHFD2 MX1 MX2 MXRA5 MYB MYBL1 MYBL2 MYBPH MYCT1 MYH15 MYO5B MYOCD NALF1 NCAPG NCKAP5 NDNF NDP NECTIN1 NEFM NEK10 NEK2 NEK7 NES NET1 NGEF NGF NGFR NHS NHSL2 NIBAN1 NLRP1 NLRP3 NMB NMT2 NOX4 NPC1 NPTX1 NR1D1 NR1D2 NR2C2 NR3C1 NR3C2 NRG1 NRP1 NTM NTNG1 NTRK1 NTSR1 NUDT6 NXNL2 NXPE2 NXPH4 OAS1 OAS2 OAS3 OASL OCLN OLFM2 OLFML1 OPCML OSBP2 OSBPL3 OSBPL6 P2RX6 P4HA1 P4HA2 P4HA3 PADI1 PADI2 PAK3 PALMD PAPPA2 PARP12 PARP8 PARP9 PBX1 PCDH1 PCDH19 PCDHB5 PCDHGC5 PCK2 PCNX2 PCOLCE2 PCSK1 PDCD1LG2 PDE11A PDE3B PDE4B PDE4C PDGFC PDK1 PDLIM3 PDPN PDZRN3 PER2 PER3 PFKFB3 PFKFB4 PFKP PHEX PHGDH PHLDA1 PHLDB2 PI16 PIM1 PIP5KL1 PKIA PKP1 PLA2G4A PLAT PLAU PLAUR PLCH2 PLCXD2 PLEKHF1 PLEKHG4 PLEKHN1 PLOD2 PLPP4 PLPPR4 PLXDC2 PLXNA4 PNPLA3 PORCN POSTN POU2F2 PPFIA4 PPP1R14C PRCD PRDM1 PRDM16 PRICKLE1 PRNP PRRT2 PRSS35 PRSS53 PSAT1 PSD3 PSG5 PSMB9 PSMG4 PSPH PTGFR PTGFRN PTHLH PTK7 PTN PTPN22 PTPRB PTPRE PTPRF PTPRH PTPRR PXK PYGM QPRT RAB20 RAB27B RAB33A RAB39B RAB3A RALA RAPGEF4 RARRES1 RASA1 RASD2 RASEF RASGEF1B RBM24 RBPJ RCOR2 RELN RENBP RFLNA RFX2 RFX8 RGMB RGS3 RGS4 RGS7 RHOJ RIPK4 RNF122 RPTN RRAD RRAGD RSAD2 RTKN2 RTP4 RTTN RUNX1 RUNX1T1 RXFP2 S100A2 S100B SAMD12 SAMD3 SARDH SBSN SCARA5 SCD SCG2 SCIN SCRG1 SCUBE1 SDC1 SDCCAG8 SEC16B SEC61A2 SEMA3A SEMA3C SEMA4B SEMA4C SEMA5A SEMA6D SERINC5 SERPINB2 SERPINE1 SERPINE2 SERTAD2 SERTAD4 SESN2 SFRP2 SFRP4 SGO1 SH2D2A SH2D4A SH3BP1 SH3BP2 SH3BP5 SH3RF2 SHC3 SHCBP1 SHISA2 SHMT2 SIGLEC15 SIM2 SIPA1L2 SLC12A8 SLC14A1 SLC16A4 SLC16A6 SLC16A9 SLC22A23 SLC22A3 SLC28A3 SLC2A13 SLC2A3 SLC2A5 SLC37A2 SLC38A5 SLC3A2 SLC45A3 SLC4A5 SLC4A7 SLC6A1 SLC6A9 SLC7A1 SLC7A11 SLC7A14 SLC7A5 SLC7A8 SLIT2 SLITRK6 SMO SMURF2 SMYD3 SNAI1 SNX30 SOBP SORCS2 SOX11 SOX9 SPAG4 SPHK1 SPICE1 SPIN4 SPOCK1 SPX SREBF1 SRGAP3 SSX2IP ST3GAL6 ST6GALNAC5 ST8SIA1 ST8SIA4 ST8SIA5 STARD8 STAT1 STAT4 STK32B STMN3 STRA6 STRIP2 STX1B STXBP6 STYK1 SULF2 SUSD4 SVIL SYNJ2 SYT1 SYT7 SYTL2 TACC3 TBX3 TCF7 TEC TEF TENM2 TENM4 TENT5A TENT5C TFAP2A TFAP4 TFPI2 TGFA TGFB3 TGFBI TGM2 THBD THBS2 THEMIS2 THSD1 TIAM1 TLCD4 TLE3 TLR3 TLR6 TM4SF1 TMC7 TMEM131L TMEM144 TMEM14B TMEM200A TMEM217 TMEM231 TMEM26 TNC TNFAIP6 TNFRSF11A TNFRSF1B TNFRSF6B TNIK TNIP3 TOX2 TP63 TPD52 TPPP3 TRAK1 TRH TRIB3 TRIM14 TRIM6 TRIOBP TRPA1 TRPC4 TSC22D2 TSHZ2 TSLP TSPAN10 TSPAN2 TUBA4A TUBB3 TUBE1 UACA UAP1L1 UHRF1 UNC5B USP18 USP51 UTS2 VDR VEGFA VEGFC VLDLR VSTM4 VWA1 VWA7 VWCE VXN WARS1 WNK4 WNT10B WNT16 WNT2 WNT7B XAF1 XYLT1 YARS1 ZC3H8 ZFPM2 ZMAT4 ZNF280B ZNF292 ZNF365 ZNF397 ZNF667 ZNF697 ZNF706 ZSCAN31
Column: elife-40364-supp8.xlsx-Ctrl-Si-diff_expressed-Down-Symbol

Paper: PMC6344081 (part 2 of 3)
